Gene lists read by software from the paper's tables and supplementary files (Rummagene). Names were converted to human gene symbols, whatever the organism studied; row order is not kept.

Genes (8): CDKN2A, TOP2A, SPINK5, CRISP3, MAL, TMPRSS4, CRNN, ECM1
Column: fonc-14-1491737.nxml-Table_1-mRNA

Genes (9): USP9X, HMBS, MAL, PER1, PGK1, CDH1, CRISP3, CRNN, SPINK5
Column: Table1.xlsx-Лист1-Supplementary_Table_S1

Paper: PMC11746053
